Gene lists read by software from the paper's tables and supplementary files (Rummagene). Names were converted to human gene symbols, whatever the organism studied; row order is not kept.

Genes (2005): EP300, WDR4, YWHAZ, MADCAM1, PTPRZ1, IL11RA, PLK2, TRAF5, DCAF13, PRKAG1, SNX21, TAOK1, DFFB, DTL, APH1A, GNG4, ITGB3, GRIA2, STK33, NCOA3, CCNC, FBXW10, SH3RF1, HTR2C, NRGN, IL10, TIFA, WDR62, NCK2, PRKAB2, TGFBR1, CDK19, MAP4K1, DCAF4, NAIP, DCAF5, DVL3, DACT2, PIK3R2, CTBP1, ANGPT2, CSNK1D, DAB1, CDK10, WDR75, GFRA1, LTC4S, DAPK1, PPWD1, PSKH2, HIPK3, SSTR2, MAST1, GCNT7, UBE2Q2, PPP2R2B, WDR24, WDR7, DCAF6, TAOK3, NPHP1, TGFB1, PEBP4, NUMBL, INHBE, PPP1CC, MAPKAPK3, LCK, PITRM1, UBE2Q1, NR2C2, IRAK3, ACVR2A, LIMK1, FOXP3, WDR6, IL20RB, TLK2, STAP2, KPNA4, EPHA8, CNKSR2, YAP1, PLA2G10, TBXA2R, ZNF106, PDIK1L, GRM1, CTNNB1, ULK4, ARMC6, LTK, IL4R, GJA1, NFKBIA, TIRAP, MAPK3, DRP2, LRIG1, CXCR2, MEF2A, PHKG2, HYAL2, TGIF1, GSK3B, WDR11, RAP1GDS1, TFG, NOTCH4, SCYL1, FES, TRAF3IP2, STK11, PLAAT3, SBK1, MAPK6, ARAF, IL15, RARA, CHN1, LAMTOR3, PLA2G3, DPH7, AFDN, ARHGAP5, NR1H2, CHAF1B, IL5, PLCB2, TP53, CAMK4, IRS2, UBE2J2, AP3M2, CIRSR, PLA2G4C, WSB1, WNK3, CRADD, RHOD, WDHD1, PLPP3, TYRO3, DAXX, PXK, NR2E3, PAG1, SNX6, RGS19, IL21R, RPS6, CABLES1, AP1M2, SMAD4, GREM2, AHI1, FZD5, EML2, VRK3, IFNL3, JUN, NTF3, SMAD7, ATF1, ACTL8, WNT8A, EEF1A1, GNG2, PCBP4, CCND3, CD3E, MATK, DAPP1, ACTA2, ITSN1, CDK5R1, SRC, SPTBN1, TSC1, MNAT1, GTF3C2, IL7R, GPR62, CCKBR, MAPK12, CTNND2, TRIM33, TPP1, MAP3K9, STK38L, CDKL5, RHO, FOXH1, WIPI1, TEK, NOD1, CD79A, CLK2, CD2AP, SFN, DAAM1, CAMK1, RHEB, USH1G, CDC6, EML3, WDR87, PTPN22, PLA2G1B, RBBP5, OSM, FGF7, PIDD1, IRF9, PLA2G6, CSF1R, UBE2L6, CCNO, EIPR1, MYLK, PLD1, SCRIB, GLIS2, EXOC2, TAF5, SFRP2, FLT3, SPAG9, NCKIPSD, SEZ6L2, TBL1Y, WDR43, KIF21A, CORO2A, WDR20, CNTN6, MACF1, LAX1, STRN, PDGFD, IL13, PRDM10, MBIP, PLA2G2C, PPP1R9B, PTK2B, MAPKAPK5, RIMS4, SRPK3, TRAF3, HIF1A, PDE4D, PARD3, GNB4, AURKB, DTX1, STK25, COPB2, BDNF, NCOA1, SIK1, TNFRSF10A, SQSTM1, FGR, RFC1, ERN2, CAMKK1, JAG1, TRIB1, FOXO3, CELSR3, CABLES2, MYD88, CDK8, CD79B, STK36, IL6ST, CAMK1G, ITGA9, LSP1, SH2D3A, DDR2, SEC13, CCN3, AP4M1, PRP4K, PLXNB3, DRD2, GLMN, CDO1, NEK1, EIF2AK4, TOP2A, GAS6, TGFBR2, PRKD2, CIT, TRAF7, XRCC1, APPL1, GRIK1, STT3A, WASL, GRK2, RPS6KA5, GRM5, CDC42, EXTL1, IL22RA2, GRAPL, PRKACB, PI4K2B, WWC2, PRKAR2A, OSMR, CCNF, WWOX, TGFB2, HOXC8, CSF2RB, GAS7, STK38, PRLR, ESRRB, GNB5, IL6, MAP3K14, MAP3K20, NAT9, OGT, CARD11, HNF1A, RPS6KA4, PTPN2, DCLK3, STRN4, WDR36, BCR, HNF4A, PSTPIP1, CHEK2, NOD2, ITGA11, ATXN2L, ADRA1A, CTF1, SEC31A, PWP2, TXN, MAPK9, BAMBI, WBP4, CD19, CAPRIN2, DBP, MAP3K13, APLP2, PLCG2, CRLF1, NGFR, MIB2, DYRK2, CCNJL, NDC80, PTCH1, DYNC1I1, RPS6KB1, STAT2, MERTK, CLK4, SUPT6H, SAMD10, PTPN1, MICAL1, STAT3, CASP8, ADAM10, SLK, UBE2F, TP73, RAB5C, HGF, ZFYVE9, IL10RB, MFNG, KRAS, ACAP1, ELP2, CFAP52, WRAP73, EPHA6, PIK3CB, SHC2, TRPV4, TRIP6, AKAP13, TLR3, MAPKBP1, WDFY1, PELI1, GRM3, ACTR3B, MYC, NEK10, FRAT1, PSEN2, TSC2, DYRK3, WDR64, EML4, PCSK4, NLK, CXCR4, TRADD, PRPF40B, ZSWIM1, CCN5, PARP1, PIK3CA, FBXW2, DCAF7, GCNT2, MAP2K7, ANAPC2, WDR18, PRKCI, ITFG2, AKAP12, RARG, ANXA5, MAP4K2, FYN, IL11, DMXL1, DHH, SNIP1, BRWD3, TAMALIN, IKBKE, IL1R1, TPP2, STK39, RSKR, ARMC8, IL27, ARL4D, PBK, CCNE1, S1PR1, EPHA5, TNFRSF10D, WDR3, ITK, IL4, ESRRG, RALBP1, CAMK2G, THOC3, NRBP1, WDR82, CCND1, NR2F1, TEC, UQCRC2, CCNB1, EGF, KATNB1, ARHGAP12, FOXL1, KPNA3, SKIC8, WDR41, SHC4, MAP2K4, VEGFB, ZSWIM3, PIAS1, RASSF5, CSNK1A1L, BMPR1B, GABRR2, ADRB1, MAPK1, GRK6, MASTL, FADS6, TRAIP, STK32C, AGTR1, MED12, SH2D6, GNB1L, GSK3A, TLR2, RASIP1, CSF1, CDK12, BOP1, HSPB6, WDTC1, BMP4, TGFBRAP1, SDF2, PIN1, RHOB, MED14, IL12RB1, UTP15, DOK7, SBK3, GNAO1, MAP3K7, LIN37, ARRB2, DYRK4, KALRN, MARK1, BLK, POC1A, UBE2N, RPL29, TBL2, NOTCH3, FEN1, NR1D1, TMEM100, MARK3, SIT1, UBE2D1, SOS1, FZR1, RFWD3, NTRK2, PTPRB, CTNND1, SMAD2, CD53, NEK3, DUSP5, SGK3, IFNGR2, HIPK1, WDR45B, PCSK5, WDR37, ATG16L1, FNBP4, NUP214, TGFB1I1, DOK3, GRK5, TOLLIP, NCOR2, MAP2K3, GAS1, TTN, GRIN2D, WWTR1, RFC4, ABHD16B, IL2RG, DLL3, EML5, SKI, KRT8, KIF22, DCAF8, GPR45, TRIB3, CORO1C, SLC12A2, ARHGAP27, PEAK1, DAB2, FBXW4, MAGI2, SHD, SHANK2, SHB, WNT5A, KIF5A, ERCC8, ITGA2B, UBE2L3, DOK6, AGRN, LRP6, AP5M1, UBE2T, IGF1, MAP2K6, STAT4, GNAI3, RB1, FRZB, MPL, CDK5, ULK1, STK16, RAB4A, FURIN, CD2, NPHS1, UBE2H, ACTL6A, CCNE2, SUFU, IGF2, RUNX2, MAGI3, ZAP70, PTPN11, PLTP, ECT2, TNS3, ACTG2, HOMER1, NTRK3, RAB11A, TLE3, CDKL1, PCIF1, HTT, AXL, UBE2I, MAP3K3, APBB1, PRLHR, NUAK1, PEX7, CDC34, NSMAF, PDGFRA, WDR13, DYRK1A, CBLB, CELSR2, BMPR1A, PLA2G12A, KPNA5, PRKCG, CDC7, TXK, AMHR2, MAP3K5, STK26, BRSK2, PAK1, MAPK8IP3, ACTG1, CAMKK2, CORO2B, CASP1, KSR2, TRAF1, BIRC3, CSTF1, GRIP1, ADAMTSL1, MTSS1, TRAF6, USP8, BMPR2, AURKA, UBE2R2, NLE1, ITGB4, WNK2, MAGI1, HTR2A, CDK14, MAP3K11, SIX1, SETD2, WDR97, MCPH1, LRBA, CDK3, GRIN3B, WDR45, TRAF2, SNW1, ACTRT3, DISP1, FAM193B, IFNGR1, AKAP5, WDR17, HDAC6, NRG3, WWC1, PPP2R2A, CNTD1, RAE1, EED, SUMO1, WRAP53, PCSK2, EIF3I, MEF2D, ETS2, AXIN2, CCR10, PTPRF, CDKN1C, SMURF2, GRIN1, CCNG2, TICAM2, GP1BA, UBE2E2, SLA, RBPJ, NOTCH1, POU3F1, AP2B1, TNFRSF11A, TLK1, GMFB, SOX13, VRK2, WNT10B, FAM222B, BARD1, PIK3C2B, CDK4, SPAG6, IL9R, SH2B2, DENND3, WDR49, PCSK9, CAV2, PNCK, TSHR, WDR90, GNAQ, NEK4, KREMEN1, MCC, MAML3, SNRK, NEK2, EIF2AK3, COP1, PARP4, GHR, CCKAR, IGF2R, FBXW10B, WNT7A, CNKSR1, ACTL9, AKT2, SIRPA, WDR46, MAST3, PEA15, EFS, AGAP2, TLR4, SKIL, CUL1, RAB23, AAAS, FCGR1A, HBEGF, CHN2, HHAT, TLE2, WDR5B, RBBP4, CNTN1, CNTFR, WDR54, FAF1, DYRK1B, TAF5L, ITGB1BP2, CCNH, DYNC2I2, PTH1R, ARMC1, SPOP, ACTR3, VAV1, UTP4, ULK2, CD247, GCNT4, UBE2V2, PAK5, RABEP2, TBL1XR1, SLC9A1, AKT1S1, UTRN, MELK, AREG, DAW1, ITGB8, INSR, DUSP9, CORO6, WDR72, PTN, STRAP, KCNJ11, CSNK1G2, NR3C2, ITGA7, SFRP1, HERC1, FLNB, SH2D7, TRAT1, MAX, TBC1D31, CAV1, ESR2, UBE2W, RAP2A, TBK1, IL6R, SLA2, SCYL3, IFT80, WDFY3, TMEM219, IL1B, NR0B1, PIK3R3, STMN1, ARVCF, PDC, TLE1, EFNA3, LPXN, WIPI2, CREBBP, PRKCSH, PLCG1, ROR2, STK3, PTPRD, DNTT, CHRM3, PRKAG2, RPS6KA2, WDR55, PKN2, KIDINS220, WDR12, HOMER2, MAP4K5, FIBP, SMAD5, PTPRA, IL24, AP1M1, THRAP3, PCSK6, KPNA6, OTOP3, AP2A1, PRPF4, MAP4K4, DTX4, ANXA1, ITGAM, SH2B3, FOXC2, IFT140, STK32B, RBBP7, ADRB2, PAAF1, IL19, GEMIN5, EPHB2, RND1, STK40, OTUD7B, FGFR3, RPTOR, PRAG1, CCNB3, ARR3, FCGR2B, EFNA4, MDK, SH3BP5, STRN3, PRKAR1A, DUSP10, TSSK6, PRKCB, SMAD3, MEGF8, KCNH2, SPHK1, JUP, CSF3R, ABL1, FMN2, PES1, PKP1, MAP3K2, PWP1, NBEAL1, PRKCE, GP1BB, ABI1, RAP1GAP, GLI3, UBE2J1, PDE6G, CSK, PPM1A, CBLC, STUB1, LIF, NGF, CNTF, PRKCD, TNFRSF13B, EIF4E, IDE, TTK, CDK20, MAST4, IL10RA, STON1, SPEG, PTPRK, FRS2, ANGPT1, USP6NL, THPO, SMC1A, ARHGAP32, BMX, SKAP1, IL13RA2, STON2, PLD2, ACVRL1, FHL3, GRK3, DRD3, PPP2R5A, CTDSP1, ACVR1, WNT16, RHOC, MAPKAPK2, SHH, CDKL2, ILK, GIT1, ULK3, PKMYT1, FOXA2, JAG2, PRKAA1, KCNQ1, RHOQ, SGK1, RYK, EPHA1, ACTC1, MTMR4, NR4A3, PLCB1, UBE2C, CCNYL1, TNS2, ITGAX, PAGR1, EDNRB, DUSP1, UBE2D2, DMWD, THNSL2, IL5RA, GDF6, SHC1, STAT5B, CCNQ, PRPF40A, FSHR, MAP2K5, MYLK4, DSTYK, TRIP10, DRC11, IL20RA, SCYL2, GATA3, SH2B1, EFNA5, SH2D4B, PRKCA, CCNL2, RPS6KA3, CAMK2A, COPA, SH3KBP1, CSNK1G1, TBL3, TNIK, NIM1K, DUSP6, FER, DCLK1, SEC31B, AMBRA1, TOB1, AXIN1, ADRA2C, ACVR1C, PRPF19, TEP1, P2RX7, MAP3K6, PAK3, PKD1, SCAP, DYNC1I2, MYO3A, SHOC2, ERBB4, GNG7, BIRC6, SOCS7, WDR1, EFNA2, BIRC2, PPP2R1A, BUB1, TSSK3, WSB2, RAF1, ALK, CCNT1, UBE2D4, GNA12, NR5A2, PTPRT, SOCS4, CCNK, HECW2, CCNA2, ASB16, MAGED1, CSF3, KDR, ANKRD6, GIPC1, RIPK3, RBX1, STMN2, PLA2G2A, INPPL1, LRRK1, FOXF1, DNAI1, PSKH1, IL31RA, APBB2, SORBS3, KPNA1, RIN1, COPS2, NUP43, EPHB3, AP3M1, MARS1, UHMK1, ARMC7, CSNK2A1, KHDRBS1, ITGA6, ROCK1, HIPK4, PLA2G4B, NWD1, CILK1, IRAK2, NUMB, IHH, ITGA2, PROCA1, TGFA, GNAI2, BCAR1, ASIC1, NRDC, MUSK, BTK, GDF1, MARK2, CDC42SE2, NR0B2, HHIP, NOS2, AP2A2, FGFR2, CCND2, TULP4, DCLK2, WDFY2, IFNLR1, PPP1R1B, DDR1, CSPG4, ADA, CDK7, CORO1A, YWHAH, PQBP1, PLK4, STAM, DMXL2, STK10, DUSP16, TYROBP, YWHAE, BCL10, HUNK, YWHAQ, WWP1, DUSP22, P2RY2, RCVRN, GRIN2A, CFAP44, CDK11A, BRCA1, BLNK, ITGA8, USP7, LCP2, WDR89, PPP1R17, THRB, ADRA1B, STAT1, TNIP2, CISH, FKBP1A, SYNJ1, ACTR10, DNAI4, EEF1E1, PLA2G4E, PAK2, RPS6KC1, TNFRSF19, EIF4EBP1, MARK4, TCERG1, GH1, FBXW11, IL27RA, ACP1, PRKAA2, BRAF, HSH2D, INVS, CASK, MYLK2, CDK17, MLST8, TBCK, PDE3B, MAST2, LMTK1, SCTR, ATP2A2, GRB7, ITCH, DBH, GRIA1, CDK2, SNX9, WDR91, SH2D1A, WAC, CCR5, ACTR3C, MAPK13, MDM2, HGS, STAT6, MS4A2, ROS1, PARD6A, NRIP1, NCOA2, MAP3K4, DYNC2I1, APC2, PLA2G4A, PPP2R5D, CCNY, GRIA3, EFNA1, PROSER3, ATM, PRKD3, SPRY2, SH2D2A, MAP3K10, ABCC8, BIRC7, LAT2, CSNK1G3, MAPK4, GALM, GRIN2C, IGFLR1, OCRL, RPS6KA6, PMPCA, RAC2, CFL1, TGFB3, BMP15, CDK16, DMD, ITGB5, EML6, WDR70, ERN1, GNB2, PDGFA, IL1RAP, MAPK10, HUS1, SIK3, ABL2, UPP1, RGS7, MDC1, ACTL7A, MED1, PIAS2, BMP7, PRKAB1, MAP3K8, LEPR, ATG16L2, ACTR6, DDIT3, WDR81, SPOPL, RPS6KL1, NEK6, STK31, BOC, CLIC1, ESRRA, YWHAB, NR3C1, MTAP, TAB1, IRAK1, MYO3B, AKTIP, UBE2U, NEDD9, STAP1, SDCBP, ADGRG6, PCSK7, UPP2, CSNK1E, GAK, RACK1, SNX17, SOCS3, AR, LFNG, BRSK1, PRKCZ, ITGA5, RIPK4, PINK1, SRPK1, FGF2, DUSP4, APC, OXTR, ACTR2, DLL4, CCNL1, IL22, RRAS, RIPK1, STK24, WDR77, MFAP2, NR1H3, GDF11, STKLD1, LY6E, PDGFRB, WEE2, PLA2G12B, ARPC1B, PPP4R3A, NEK11, ATR, RRAS2, CRKL, AZI2, TNFRSF14, GRIN2B, XYLT1, FBXW9, NBEA, FOXO4, WASF2, NR1I2, APAF1, RAB7A, LEP, ABCA1, HRAS, ELK4, PAFAH1B1, FRK, NR4A1, CFAP251, PLA2G2F, IGF1R, PIM2, SOCS2, DVL1, CDK6, TOPBP1, RXRA, HCK, LAT, PML, ANGPTL1, CFLAR, SHE, BTRC, PNP, MVP, WDR25, EPHA2, IRAK4, MPZL1, STAMBP, NR1I3, ITGA4, PTEN, PTPN6, DAPK3, STK17B, HASPIN, DLG4, DUSP3, ARPC1A, OPRD1, AVPR2, NAA38, FPR1, KCNK15, PPP2R5E, GRIA4, NEK5, ITGAV, SAP18, DBN1, PIAS4, CHMP4A, LMTK2, FLNA, GRWD1, HDAC3, PXN, GAB1, GADD45B, KIF21B, DOK2, SOCS6, CIC, DNAI3, IFNAR1, AURKC, LRRK2, VCP, ERBB2, SPATA25, SOCS1, MAPK11, PKDCC, GDNF, ITGB6, GJD3, MOK, LTBR, MEF2C, CBY1, PAM, FZD8, PGR, PATJ, WDR86, PTPRC, GRIK2, KIFAP3, PRKACG, IL13RA1, PITX2, ADAM17, PLA2G4F, ACTR8, ARHGAP9, YWHAG, NR2F2, AKAP9, PDK2, WWP2, ACTA1, UBASH3B, SH2D3C, NCSTN, CAMKV, STK35, PPP2CA, INHBA, VAV2, TMEM145, PDK1, JAK2, BRWD1, PRKG2, KPNB1, NRG4, STXBP5, MYLK3, TUFM, RANBP3, MTNR1B, RXRG, FBXW8, PHKG1, RSU1, PRKX, DCAF10, OXSR1, PPP4C, LEF1, MTOR, ACVR2B, ELP1, NF2, BMP6, NBEAL2, IL2RB, CDC42BPA, SH2D4A, TTBK1, FRS3, CREB1, VRK1, NRK, WDR31, MAPK7, ITGAL, FYB1, EPHB1, TESK1, FADD, ROR1, TRIB2, WDFY4, PICK1, PTK6, WDR53, RGS10, STK32A, SEH1L, CHRNA7, PLA2G5, CHUK, PIP5K1A, PIK3CD, UBE2E3, BAG3, GABRB3, ITGB2, MAP3K19, RAP1B, GPC3, KAT2A, ITGB7, GNG12, BMP2, ACVR1B, NR2C1, UBE2M, LRWD1, ACTB, MAPK8IP1, KRT18, CSNK2A2, GABRR1, PRKCH, GLI1, DCAF4L1, SNCA, PRPF6, NRG2, CTSA, AAK1, YES1, CLTC, EPO, NR4A2, PLA2G2E, PREB, WDR88, ELK1, CBL, WNT2, JAK1, ESR1, OBSCN, ARCN1, PRRT2, ANKAR, NKIRAS1, NHERF1, DNAAF10, WDR74, NEK9, SMAD1, MINK1, TBX2, NTRK1, PDPK1, TPBG, DCAF11, PLAA, PPP1R2, ACTR1B, STAT5A, MET, POTEF, MIB1, INPP5D, ITGB1, WDSUB1, GDF5, STK17A, PCSK1, RAP1A, PTK2, WNT3A, BCAR3, IL2, CD7, CIAO1, PLA2G4D, CCDC22, RRAD, MALT1, TPD52L2, CDC73, PTCH2, FGFR1, EPHA4, ADGRB1, FGF18, RANBP9, STXBP4, PTPRG, STXBP5L, POC1B, CCNT2, RPS6KA1, IL12A, PPP1R15A, MAPK15, LYST, PSENEN, BUB1B, WEE1, FBXW5, LIG4, FZD7, NEDD1, ACTL6B, CSF2RA, MAP4K3, BCL9, ERBIN, CUL3, SBK2, JAK3, PPFIA1, CCNB2, WIF1, CHEK1, TRAPPC1, RXRB, UCHL5, THRA, SYK, DDB2, MEP1B, RFX1, TNFRSF8, DNAI2, CNTNAP1, TAOK2, CDC42EP1, SOCS5, GCNT1, SPAG16, GNB3, TCF3, PRKG1, AKT3, UBE2A, RYBP, CDK18, WDR76, SIK2, KSR1, BHLHE41, ARHGAP39, PIK3CG, UBE2Z, SKAP2, PAK1IP1, IFNAR2, YTHDC1, LYN, SORBS2, PHIP, SORBS1, PEBP1, UBASH3A, EGR3, DCTN2, EPHA7, UBE2O, CDC20B, CAMK2D, UBE2S, MAZ, SMO, EFNB2, CDKL4, GAP43, FGF3, ARMC3, TRIM37, CIDEB, EDA2R, BCAS3, PAK4, GRIK3, SMURF1, AIFM1, MFAP5, BRCA2, CAV3, RGS14, PKP4, STRADA, DAPK2, PASK, KPNA2, MOXD1, CDK15, CDK9, NUP153, CSNK2B, NRG1, WDR83, TANK, IRS1, CAMK2B, PLK3, RPS6KB2, NCK1, PAK6, RAD51, SRPK2, IL26, PRKACA, DMPK, DNER, VDR, SMAD6, PARP3, PTPRE, MKNK1, CDKL3, TTBK2, LRP2, CTDNEP1, ADRA2A, RAC1, SH3BP2, TBL1X, PKP3, EGFR, IFT122, CORO7, SH2D1B, ITPR1, ANAPC10, WDR48, IL3, UBE2V1, ARRB1, GRAP2, UBE2D3, SAG, PCNA, PMPCB, PAXIP1, CD81, WDR26, POTEE, INS, VAV3, RARB, RASA1, SIRT1, CCNG1, DOK4, APBB3, EPHB4, SGK2, ATF2, CLK1, ITGA1, NEDD4, GNAI1, CDC42BPB, ROCK2, HIRA, NRAS, BTC, ACTR5, PPP2R5C, ARF6, CCNI, CD28, WDR35, DKK1, BMP2K, LATS2, GNA13, IL22RA1, RET, PLK1, CDC42BPG, NEK8, FZD4, MAPK14, DNM2, BUB3, IL7, WNK4, PPARD, TNFRSF10B, TNFAIP3, PKN1, FGF1, UBE2G1, NOTCH2, CDK1, PLEKHA5, LATS1, LHCGR, CD244, LLGL2, PTPRJ, NR2F6, UQCRC1, UBR5, EPN1, SNRNP40, MBTPS1, STK4, IL21, PRKN, GRB14, WDR27, GRB2, MAVS, MAP2K1, UBE2K, CD4, EIF2AK1, SPRY4, UBE2B, IGFBP1, GTF2A1L, RHOU, NFKBIB, PRL, EPHA3, BIRC5, WDR44, FGF10, PRKD1, FGF9, NR5A1, TNS4, ZNF710, DUSP2, DBNL, IL15RA, CDC40, TAB2, ACTRT2, WDR59, RAB14, AMH, FOS, INHBC, PPP1CA, DISP2, WNT4, CAMK1D, TICAM1, SIX4, CDK11B, TAL1, ARHGEF15, EPS8, MTNR1A, AKT1, CCNP, PSEN1, EML1, GRK1, FLT1, SHC3, GRK7, DVL2, KAT5, CHRM2, APH1B, WDR5, SAV1, ETS1, IL36G, FOXO1, MRAS, MEP1A, CRK, TRIO, GADD45G, WNT1, PLA2G2D, LRRFIP2, FBXW7, ACKR3, TGM2, LRP5, NR1H4, IL3RA, CFAP57, NEK7, CRLF2, PIK3R1, TNS1, EFNB3, RNF111, XPO1, RAD9A, MAP3K15, CHMP3, STRADB, FLT4, MAP2K2, FZD1, PRKCQ, KIT, IL23R, NGEF, RNASEL, ANGPT4, DUSP19, PIK3R4, CSNK1A1, MAPK8IP2, CDC20, HECW1, IRS4, RRP9, FZD3, STT3B, ACTBL2, MAK, RAN, DOK1, NUAK2, PLRG1, OPRK1, LIFR, XIAP, CLK3, UBE2E1, NOS3, EIF2AK2, SHF, FGF17, GRAP, IL23A, TNK2, NKD1, FGF6, NUP37, GRB10, TRAF4, MST1, DFFA, PIM1, EVL, WDR47, MAP3K12, CSF2, PRMT1, CDC42EP3, IKBKB, GAB2, CTDSP2, MAPK8, ARHGEF7, DCAF12, WDR33, DISP3, EPS15, EPOR, CCNI2, MST1R, POFUT1, SH3GLB1, BAIAP2, ADRA2B, AP2M1, REV1, MKNK2, BMP8B, EFNB1, ACTR1A, IFNG, RASSF1, PARK7, DDX41, PRICKLE3, DLL1, CCNJ, NISCH, HIPK2, GNB1, RHOA, MED16, GRK4, PPARA, ERBB3, ERRFI1, SH3GL2, IL1A, UBE2G2, TENM1, NEURL1, COPS3, UBE2QL1, DOK5, ELK3, GNAZ, TLE4, SMU1, PPP5C, TYK2, WNK1, PPP2R5B, PIAS3, TCF4, TIE1, RIPK2, PPARG, IQCF1, CLNK, MAP3K1, MAML2, SLC34A1, PDGFC, NEDD4L, CDK13
Column: 12964_2022_823_MOESM12_ESM.xlsx-Sheet2-Unnamed_4; 12964_2022_823_MOESM2_ESM.xlsx-L3_PPIs-Unnamed_6
Caption: Additional file 11: Table S8. Coverage comparison between the Ras signaling network reconstructed in this work and 3 experimental network sources

Genes (6): AFDN, RAF1, ARAF, BRAF, RIN2, RIN1
Column: 12964_2022_823_MOESM12_ESM.xlsx-Sheet2-Unnamed_6
Caption: Additional file 11: Table S8. Coverage comparison between the Ras signaling network reconstructed in this work and 3 experimental network sources

Genes (58): MAP2K1, QPRT, CLINT1, LYZ, EHD1, NAA10, YWHAZ, CYRIB, CCDC6, TUBB, EIF5A2, RAB5C, YWHAG, PTGES3, CAPZA2, MAPK1, ACTA2, BAG2, APOA1, HSPA1A, PPP1CA, NANS, PARD6B, YWHAQ, VAPB, EIF2B5, RAP1A, GNAI3, EHD4, PPM1B, BAG6, PSMC3, KRAS, CAPZB, BRAF, RAC1, AP1M1, YWHAH, HSPA8, RALA, SEC23A, DDX6, KDM1A, CAPN2, CDC37, YWHAB, SF3B3, TXLNA, MAP2K2, TUBB6, GNAI1, ARHGAP12, RAP1B, PICALM, RALB, GOLPH3, SERPINA1, PTPN11
Column: 12964_2022_823_MOESM12_ESM.xlsx-Sheet2-Unnamed_7
Caption: Additional file 11: Table S8. Coverage comparison between the Ras signaling network reconstructed in this work and 3 experimental network sources

Genes (64): PTPN1, ABI1, DNM2, RAF1, VCP, CSNK1A1L, SPTBN1, RHOA, KRT18, YWHAB, RIN1, PPP2CA, TAB1, BRAF, CSTF1, PPP5C, STAM, YWHAG, YWHAQ, MAP2K1, HRAS, MAPK1, PPP2R1A, FLNA, WASF2, MAP2K2, CSNK1A1, JAK1, EEF1A1, WASL, RAC1, ILK, CSNK2A1, RFC4, PAK1, ITGB1, ARAF, PPP1CA, PCNA, RHOC, CSNK2A2, CDC42, CLTC, PTPN11, YWHAE, PPM1A, EIF3I, ANXA5, KHDRBS1, XPO1, PRMT1, CCNK, CTNNB1, STAT1, HGS, RAP1B, STAT3, YWHAZ, CLIC1, PAK2, DFFA, FEN1, KRT8, YWHAH
Column: 12964_2022_823_MOESM12_ESM.xlsx-Sheet2-Unnamed_8
Caption: Additional file 11: Table S8. Coverage comparison between the Ras signaling network reconstructed in this work and 3 experimental network sources

Genes (233): CSNK2A2, PTPN1, ACTG2, SCYL1, CIAO1, RBBP4, UBE2S, PAK2, PPP5C, HGS, CTSA, STAT1, RPL29, WASL, SEH1L, CSNK1D, PIP5K1A, PPP4R3A, ITGA2, RAB5C, MARS1, UBE2O, DBN1, CSTF1, CDC73, NHERF1, RAF1, ACTR1A, ILK, ARHGAP12, EIF3I, PRPF6, PPP2CA, GNAI1, PRKCSH, RAP1GDS1, THRAP3, RHOC, SPTBN1, KPNA4, WDR77, TAB1, ATP2A2, ACTA1, CSNK1E, KHDRBS1, SEC31A, KPNA1, ACTR2, ANXA1, PTPN11, PAAF1, AP1M2, TBL3, EIF4E, DCAF7, OXSR1, AP2B1, WDR1, UQCRC1, RYBP, UBE2I, ACTG1, CFL1, AP1M1, SEC13, CSNK1A1, UBE2V1, DDX41, SFN, RAB14, ARPC1B, PAK1, DBNL, PNP, SNRNP40, ACTL8, KPNA5, ACTA2, BUB3, HRAS, RAP1A, RHOA, YWHAQ, PKP3, UBE2D3, ARF6, MAP2K1, RIN1, MAGED1, XPO1, ANXA5, RBX1, RAP1B, PRPF19, WDR83, FLNA, BRAF, CLIC1, GEMIN5, CSNK2A1, PEBP1, STT3A, RPS6KA3, SPAG9, WDR82, PPP2R5E, EML4, STK38, PPP2R1A, CD2AP, COPB2, RSU1, ITGB1, MAPK8IP3, TUFM, UBE2L3, SNX6, KRAS, PRPF40A, GALM, ARCN1, STK38L, ACP1, STMN1, STMN2, UBE2N, UBE2M, DNM2, RACK1, CCNK, RFC4, KRT8, TPP2, STAM, PPP1CA, YWHAE, FLNB, KPNA6, SIK3, CLTC, CDC42, RAE1, PARK7, CCNB1, JAK1, EEF1A1, STK31, RPS6, NRBP1, PPP2R2A, TPD52L2, PPM1A, YWHAB, CDK1, TFG, THOC3, IDE, VCP, ARRB1, TGM2, ACTR1B, CTNNB1, ACTC1, CAMK2D, ARAF, MDK, STT3B, TRIP10, KPNB1, UBE2D2, SDF2, GNAI2, GNAO1, AIFM1, MAP2K2, USP7, KPNA3, ACTB, PMPCA, SMU1, WASF2, COPS2, COPS3, TAB2, KRT18, AP2A1, RBBP7, ACTR3, ATXN2L, RAN, LRRFIP2, UQCRC2, RAB7A, AKT2, YWHAH, CDK6, TTN, RAB11A, EEF1E1, MAPK15, DFFA, PRMT1, SKIC8, RANBP3, TCERG1, MAPK1, GNAI3, STAT3, YWHAG, CORO1C, STRAP, GNB1, PCNA, KPNA2, PQBP1, PDGFA, PAFAH1B1, JUP, YWHAZ, CTNND1, FEN1, ABI1, PARP1, COPA, CSNK1A1L, RAC1, OGT, TXN, MAP3K7, AP3M1, AFDN, VRK1
Column: 12964_2022_823_MOESM12_ESM.xlsx-Sheet2-Unnamed_9
Caption: Additional file 11: Table S8. Coverage comparison between the Ras signaling network reconstructed in this work and 3 experimental network sources

Genes (10): RAF1, AFDN, RAPGEF6, BRAF, RASSF8, PIK3CA, ARAF, RIN1, RASSF5, KRIT1
Column: 12964_2022_823_MOESM12_ESM.xlsx-Sheet2-Unnamed_11
Caption: Additional file 11: Table S8. Coverage comparison between the Ras signaling network reconstructed in this work and 3 experimental network sources

Genes (26): SRC, YWHAQ, RALA, KRAS, ITCH, GOLPH3, CLINT1, NRAS, PPP3CB, EHD4, TGM1, DAG1, EHD1, PAK4, SNAP29, EGFR, GORASP2, ABI2, BRAF, RALB, PICALM, ARHGAP12, CYRIB, PPP3CA, PARD3, PPP1R9A
Column: 12964_2022_823_MOESM12_ESM.xlsx-Sheet2-Unnamed_12
Caption: Additional file 11: Table S8. Coverage comparison between the Ras signaling network reconstructed in this work and 3 experimental network sources

Genes (65): EGFR, CUL1, MPZL1, IL6ST, PTPRB, OCRL, PTPN1, CDK14, RAF1, PAK6, EPHB3, CSNK1A1, TNIK, ZAP70, PAK4, ABI1, SLC9A1, EPHA2, PPFIA1, GAB1, SRC, PTPRJ, ARAF, WASF2, GNA13, MARK2, EPHB2, BAIAP2, FRS2, MINK1, WASL, PAK2, RPS6KA1, ERBIN, ARHGAP32, NUMBL, PKN2, RALBP1, NOTCH1, MAP4K5, ITGB4, SPTBN1, PSEN1, ITGB1, USP6NL, CTNNB1, ITCH, CDC42BPA, RIN1, MAP4K4, PARD3, LCK, SIRPA, MTOR, YWHAQ, LYN, PIK3CA, BRAF, SHB, SORBS2, EFNB1, SPRY2, EFNB2, RASSF5, PLCB1
Column: 12964_2022_823_MOESM12_ESM.xlsx-Sheet2-Unnamed_13
Caption: Additional file 11: Table S8. Coverage comparison between the Ras signaling network reconstructed in this work and 3 experimental network sources

Genes (153): ITGB4, COPS3, EPHA2, SPRY4, BAIAP2, ITCH, CASK, SHB, YWHAQ, EFNB1, WASF2, NUMBL, RIN1, LLGL2, AKAP12, STON2, SPRY2, ARHGAP12, RAF1, PAK2, NHERF1, AKT2, SRC, NOTCH1, JAG1, RAB11A, MARK2, PARD3, ITGB6, PREB, KALRN, PLCB1, PIK3CA, TNS3, MAP4K4, CTNND1, PATJ, IGF2R, AFDN, APLP2, RPS6KA1, CDC42BPA, MAGI1, AP2M1, ZAP70, IL6ST, PSEN1, RALBP1, CHMP3, SHOC2, PPFIA1, TRIO, EFNB2, CCNYL1, MTOR, ITGB1, CAMKV, SORBS2, OCRL, CSNK1G3, RAB23, ROR1, PKP4, PTPRB, TNIK, ROCK2, MINK1, EPHA4, CTNNB1, CUL1, MAP4K5, ITGB5, ABI1, BRAF, PLEKHA5, NUMB, PTPN1, GJA1, SIRPA, ERBIN, UBE2J1, NRAS, PLPP3, LRBA, GNA12, ITGA2, YES1, SDCBP, MAP4K3, STK10, PKP1, SH3RF1, GNA13, BAMBI, GAB1, RASSF5, MARK3, SLK, AKAP5, CDC42EP1, PTPRG, PAK6, EPHB3, KRAS, ROCK1, EGFR, PTPRJ, TAOK3, NF2, ITGA6, CSNK1A1, FRS2, SCRIB, WASL, CDK14, EPHA7, MAPK13, WDR20, CTDSP1, PAK4, PKN2, RAB7A, CDC42BPB, GAP43, SNX6, SH2D4A, ARHGAP32, LCK, ARF6, SNX17, ARAF, IFNGR1, USP6NL, SPTBN1, CCNY, PIP5K1A, CCNB1, MPZL1, CDKL5, LYN, STT3B, APBB1, SLC12A2, EPHA1, WDR44, EPHB4, SLC9A1, ITGA5, EPHB2, TSC1, PEAK1, LRP2, TTN
Column: 12964_2022_823_MOESM12_ESM.xlsx-Sheet2-Unnamed_14
Caption: Additional file 11: Table S8. Coverage comparison between the Ras signaling network reconstructed in this work and 3 experimental network sources

Genes (34): PIK3C2B, RAPGEF4, RAF1, RASSF6, RGS12, PIK3CA, ARAP1, PIK3CD, RIN3, RAPGEF2, PIK3C2A, RASSF7, RGL1, RASSF2, RIN1, APBB1IP, GRB14, SNX27, RIN2, RAPH1, RASSF3, RAPGEF5, ARAF, AFDN, TIAM1, BRAF, MYO9B, RAPGEF6, PLCE1, DGKQ, GRB10, RASSF1, PIK3CB, RASSF8
Column: 12964_2022_823_MOESM12_ESM.xlsx-Sheet2-Unnamed_16
Caption: Additional file 11: Table S8. Coverage comparison between the Ras signaling network reconstructed in this work and 3 experimental network sources

Genes (278): NAA10, PICALM, TMEM74, EMB, POC1A, QPRT, NCK2, ABL1, BAG2, BPIFB1, KNG1, GOLPH3, PCM1, SRC, BTRC, LCN1, CAPZA2, SOWAHB, CITED1, TRIM52, DMBT1, DHDH, TFPT, ACKR5, CYRIB, HAVCR2, RPL35A, PRKCI, ORM1, ZCCHC9, EDA, MTPN, SERPINA1, LTF, PPP3R1, WIZ, PTGES3, SENP3, FKBP5, ZNF639, DNM3, CDH8, ARC, GPR156, C6orf141, ARHGAP12, ZBTB2, GKAP1, HNRNPCL2, PPP3CB, NRAS, TP53BP2, CCL25, CAPZB, CDC16, EID1, BRAF, TUBB6, UBXN6, LGALS3BP, PPP3CA, EIF2B5, SF3B3, PM20D2, CAMK2A, MARCHF1, PPP1R9A, EIF5A2, AGO4, KRAS, CA6, CST4, CDK16, STK16, MAP7D2, EHMT1, CDC37, CHRDL1, RAP1A, TTR, CIAO2A, PPP1CC, CDH5, ANXA13, MAP2K2, MAP2K1, PPP2R2D, NANS, FGA, ACTA2, ACTL6B, CRYL1, VAPB, SNAP29, C10orf88, RADX, DNAJC6, CEP72, ISLR, IFT43, EIF1AD, VSIG4, CRK, GREM2, ATE1, CENPH, LURAP1, STAMBP, SNAPC4, LRCH1, DQX1, RARRES1, ABI2, PIP, PLEKHH1, PPP1R13B, SORBS3, CD3D, BBS7, RAP1B, MAGEA9, AGBL4, PSMC3, TMOD4, OLFM2, FRMD6, FTL, EHMT2, PDGFRB, TIMCC, SKAP1, CORO1A, DUSP21, PROSER2, TGM1, MCC, C1orf54, COMMD5, CP, CEBPB, SDF4, C4A, GRN, CXCL16, CCDC6, CAPN2, LITAF, RAP2A, PPP1CA, YWHAH, COPS9, CARTPT, APBA3, SERPINB2, ZNF512B, GPBP1L1, TUBB, APOA4, HSPA2, SMUG1, PIK3R3, CDS1, CRYBA4, ZCCHC10, HES6, GOLGA2, NAA11, CCT8L2, ABTB2, ASB3, APOA1, PPM1B, CCNJL, CLEC16A, THBS3, AHSG, CLINT1, NEUROG3, NBEA, HSPA1A, STK3, SEC23A, BACE2, PPP2R5D, RBM33, HPX, MAPK4, EVA1B, STAMBPL1, PIGR, FAAP100, FBXW11, FGG, FAXC, PAK3, HAX1, CFAP184, ABL2, LRRC36, SCGB1D1, EMILIN1, KLHL14, TARS3, FAM131B, GNPTAB, PIK3R1, MPDZ, RRAS2, LACRT, STK4, YWHAQ, SPARC, POGZ, ARID1B, MRPL42, NCAPH2, C3, TCF20, AURKA, HSPA8, GNAI1, MRFAP1L1, YWHAG, C6orf58, DCAF5, ZG16B, PDCD2L, PILRA, SLC25A41, IGLL5, PICK1, EEF1AKMT3, TACR3, LYPD4, NUBP2, FAM124A, FPR2, JCHAIN, SERPINA3, YWHAB, YWHAZ, TANC2, BBLN, CIT, GRB2, PRR4, HSPB8, OASL, ARL4C, LCN2, FGB, PARD3, S100A2, CEP97, ANKS1B, KCNE3, NCK1, HP, TAFA3, TF, BPIFA1, LYZ, SH3KBP1, APOA2, ZNRD2, RBM47, CLU, SCGB2A1, GC, KDM3A, TTYH1, EEF1AKMT2, GNAI3, ALB, VPS26B, C3orf18, DUSP16, SPANXN4
Column: 12964_2022_823_MOESM12_ESM.xlsx-Sheet2-Unnamed_17
Caption: Additional file 11: Table S8. Coverage comparison between the Ras signaling network reconstructed in this work and 3 experimental network sources

Genes (51): RAP1B, RRAS2, CD7, PIK3R2, PPP1CC, CRKL, HRAS, BRAF, RIPK1, NCK2, STK3, AURKA, RAF1, PIK3R1, CRK, SRC, YWHAZ, ABL2, PARD3, YWHAG, PIK3R3, MAPK8IP2, YWHAE, TGFBR2, MAP2K2, PAK3, CXCR4, ABL1, IRS4, RASSF1, PIK3CB, YWHAH, SH3KBP1, STAMBP, PDGFRB, RRAS, PPP1CA, GRB2, LRP6, SKAP1, NCK1, FBXW11, YWHAQ, POC1A, PPARD, STK4, EFNB2, ARAF, PRKCI, MAP2K1, YWHAB
Column: 12964_2022_823_MOESM12_ESM.xlsx-Sheet2-Unnamed_18
Caption: Additional file 11: Table S8. Coverage comparison between the Ras signaling network reconstructed in this work and 3 experimental network sources

Genes (97): PARD3, BTRC, FGF9, CIT, GNAI3, MAPK4, RRAS, SRC, YWHAG, RASSF1, WNK1, RAP1B, PAK3, CAMK2A, PPP1CA, HERC1, SKAP1, PPP2R5D, RRAS2, CCNJL, MAPK8IP2, PIK3R1, IRS4, NCK2, STK16, YWHAE, PIK3CB, ARAF, SH3KBP1, CXCR4, RAP1A, CD7, PPARD, PICK1, CRKL, ACTA2, KRAS, STAMBP, STK36, WDR5B, PIK3R2, IL20RA, EFNB2, ACTL6B, NCK1, ARHGAP12, CCNYL1, PPP1CC, AURKA, CAV1, GREM2, PRKCI, SORBS3, GRB2, TGFBR2, CHRM3, CORO1A, NFKBIB, RPTOR, RAP2A, FBXW5, LRP6, STK4, NRAS, HDAC6, CDK16, WDR59, RAF1, MAP2K2, CDK20, PRKACG, DCAF5, MCC, PDGFRB, PRKACB, MAP2K1, DUSP16, DCAF10, YWHAH, YWHAB, POC1A, HRAS, MTMR4, PIK3R3, SETD2, GNAI1, BRAF, STK3, ABL2, NBEA, ABL1, CRK, FBXW11, YWHAQ, RIPK1, DNAI2, YWHAZ
Column: 12964_2022_823_MOESM12_ESM.xlsx-Sheet2-Unnamed_19
Caption: Additional file 11: Table S8. Coverage comparison between the Ras signaling network reconstructed in this work and 3 experimental network sources

Paper: PMC8896392 (part 4 of 6)
